Paper: PMC7147119
Source: Rummagene, which extracts columns of genes from supplementary tables. Genes are given as human symbols even where the study used another organism, and not in the table's order.

Column: DataSheet_1.xlsx-AD-associated_gene-A2M
Caption: discovery (Liu et al., 2014). Ultimately, a total of 447 AD-associated genes were obtained (**Supplementary Datasheet S1**)  The detailed information of compounds of KXS and their corresponding targe  Click here for additional data file
Genes (443): RETSAT, ANGPT2, NCSTN, DTL, PICALM, SGIP1, IGFN1, ABCA7, CD79A, SLC6A16, HFE, ACACB, SLC22A2, ATP6V1B2, SH2D6, SNX10, ABCA1, FZD10, PLCD1, CD2AP, DYNC1I1, SIGMAR1, BIN1, BDNF, PTGER3, NRSN1, NME1, OGN, EXOC3L2, CRH, FOXD1, DAPL1, GABRD, INA, OXT, APLP2, MAOB, EBF2, CRYM, USP43, ENO1, GDNF, CA10, TBC1D9, PSENEN, SPG11, FIBIN, CALY, CDK5, TRABD2B, SLC47A1, GABRA6, OXCT1, RALYL, CD200, SLC22A8, BDKRB2, GAD2, RELN, KCNIP3, SVOP, HCAR1, CRABP2, ESR1, NSF, TMEM14A, AGER, SLC13A3, NPHS2, PCSK1, MME, FBLN1, COBL, INSRR, SCG2, SPP1, SATB2, UBQLN1, SAMD11, NRGN, LRG1, SERPINI1, TDO2, TSPAN8, MPO, RCAN1, EN2, FGL2, PLEKHG6, BSCL2, GRIN2B, GPR88, ITPKB, TNF, PCDH8, PCP4, CLU, TSPAN11, FRMD4A, FOXP2, FOXC2, ACE, IGF2R, CR1, CYTL1, SV2B, MT3, DYRK1A, TREM2, SLC30A6, POLN, ACTA2, PSEN1, RGS4, TGFBR3, CD33, CAT, FZR1, CNN1, BPTF, GSAP, SLC22A6, GAPDH, LAMA4, A4GALT, FSTL1, LRP1, MYH11, FGGY, CDH2, APLP1, AGRP, GABRA1, VSNL1, NELL2, TAGLN, BEX5, STMN2, CP, EPHA6, IDE, SST, PTGDS, CCR1, GPRASP1, MTHFR, GABRG2, ATP1A1, ERMP1, TRIP10, SERPING1, BNC2, IGF2, SETX, CASP3, APP, PRNP, BAX, CHGB, RIT2, TPP1, PPP1R3B, PDZK1IP1, NECAP1, GLRX, EOMES, SYT1, F2, MPZL2, BLMH, SIX2, CD44, GRN, INSR, OMD, KRT80, VCP, ITIH2, PLD3, SLC4A1AP, IL1B, EPHA5, ADAMTSL3, GOT1, DHCR24, GJB2, S100B, ANKRD34C, GSK3B, SYTL4, OLR1, LRAT, MYL4, ACHE, FMOD, CDH1, GAK, PGK1, SORL1, BCL6, STPG1, DKKL1, TXNIP, TNNC1, XIRP2, NFKBIA, AMPH, COPS4, CNTNAP2, NPY, MRC2, LHX1, SLC30A4, LAMP3, PRG4, CTSE, RNF6, SLC14A1, SLC12A7, OLFML2A, ADAM10, COL3A1, GFAP, PMCH, BMP7, COX5A, CHMP2B, ADGRG6, CYCS, CHRNB2, FOXO1, MAPK1, APBA1, EWSR1, NUPR1, FAR2, MS4A6A, EBF3, ALDH1A2, CHAT, SLC26A7, COL24A1, TF, MAL2, CCKBR, BCL2, ATP6V1G2, ARC, GAPDHS, MYBPC1, FGFBP1, CALB1, CYP26B1, APBA2, RASGEF1C, SP110, NRN1, MRPL15, NOS3, TARBP1, MEOX2, OVOL2, IGF1, LETMD1, GPC1, PAX2, IFITM1, NAMPT, IL1A, CCN2, PYY, EMP3, TNNI3, YAP1, CDK5R1, GEM, MLLT11, RAB3A, REG1A, PRDM12, HMOX1, BCHE, OGG1, CHRNB3, HPRT1, MSR1, SQSTM1, UCHL1, BACE1, PLAU, ATP5MC3, CCK, APBB1, CPLX3, RCAN2, H2BC1, CD40, AMFR, SERPINA3, TFAM, NDRG4, TJP2, TRIM63, EIF2S1, MS4A4A, CDKN1C, NECTIN2, ALX4, CLSTN1, BEX4, ATP5F1A, SPHK1, MAPK3, GRIN1, DPYSL2, DPP4, TM2D1, THBD, SERPIND1, ADAM33, SEMA3A, CORIN, HBB, EIF2AK2, BAIAP2L1, SNAP25, BST1, CPED1, DBN1, KANK2, COCH, PTGFR, LEP, EMP1, LTF, LCN2, F13A1, TARDBP, PRDM6, NAP1L5, MRGPRF, RPH3A, COL25A1, NMNAT2, CXCR4, DNAH8, CD74, SLC6A13, DNM1L, GATA1, BMPER, MYPN, GRIN2A, MDH1, PAXIP1, MAPT, GRIN2C, IGF1R, CALM1, NEFL, GRAMD2B, NOX4, PIN1, MT-ND1, RBP4, GAD1, STK24, CASP2, YBX3, TOMM40, SYP, HSD17B10, PCDH11X, CASP9, APBB2, UBB, SCG5, SVEP1, VLDLR, KIFAP3, ST6GALNAC5, ENC1, BACE2, NGF, CALHM1, PPARG, PCSK1N, FIBP, SOD2, CHRNA7, ATP5F1B, S100A8, APH1A, GPI, GNG3, TNFRSF1A, MGP, CIB1, LHFPL1, ACKR5, SLC2A4, SLC6A12, CTSD, ZFP36L1, VEGFA, SNCA, WNT6, FBLN5, NCALD, CTSB, NOS1, TPI1, CFH, CITED4, ACTBL2, NQO1, DOCK3, NDUFB5, GSK3A, TFCP2, PSEN2, CRMP1, CYBB, SLC6A4, EPHA1, INS, RGS7, NAE1, CST3, OGT, SNCB, PITRM1, SASH1, APOE, AEBP1, ADAM17, S100A9, ABI3BP, SOWAHB, RTN4, C9orf72, FAM180A, ITM2B

Column: DataSheet_1.xlsx-39_AD-associated_targets_of_KXS-Target_Gene_Symbol; DataSheet_2.xlsx-Sheet1-Target_ID
Genes (39): CHRNB2, ESR1, VCP, GAPDH, MAOB, CTSD, RBP4, HPRT1, NQO1, ACHE, CASP2, GABRG2, PRNP, FOXO1, BCHE, GABRA1, GABRA6, TNFRSF1A, CALM1, SLC6A4, BACE1, DYRK1A, HSD17B10, SIGMAR1, GSK3B, DPP4, BCL2, TNF, HBB, CTSB, F2, CDK5, PPARG, NOS1, CDK5R1, MAPK1, VEGFA, NOX4, MAPT
